Paper: PMC13383149
Gene lists read by software from the paper's tables and supplementary files (Rummagene). Names were converted to human gene symbols, whatever the organism studied; row order is not kept.

Column: ADVS-9999-e76618-s002.docx-5-Name; ADVS-13-e76618-s002.docx-5-Name
Genes (38): ALYREF, ARPP19, CCN1, CCN2, CSNK1G3, DDOST, DDX21, ECHDC1, FAM91A1, FBXO28, FBXW11, GANAB, GAPDH, GSPT1, LSG1, MAF1, MAGED1, MAGEF1, MST1, MTPN, NAT14, NOC3L, PNPLA6, POMP, PPIL2, RIOK1, RPS14, RSL1D1, SEC14L1, TAF13, TIMM23, TMA16, TSC2, TXN2, WDR36, ZBTB11, ZDHHC7, ZMPSTE24
